Paper: PMC6446481
Source: Rummagene, which extracts columns of genes from supplementary tables. Genes are given as human symbols even where the study used another organism, and not in the table's order.

Column: CG-20-38.nxml--Unnamed_1
Caption: **1**  Topmost degrees of genes within the prostate cancer gene regulatory network, GBC3NetPIK3C2ASCAF11AURKAIP1RIF1NDUFA13NOSIPNAA10CLTBASXL2
Genes (9): ASXL2, NAA10, NDUFA13, CLTB, SCAF11, AURKAIP1, RIF1, NOSIP, PIK3C2A
